Paper: PMC11478138
Gene lists read by software from the paper's tables and supplementary files (Rummagene). Names were converted to human gene symbols, whatever the organism studied; row order is not kept.

Column: materials-17-04761.nxml-Table_4-0_5
Genes (9): C12orf57, C2, C3, C4A, C5, C6, C7, C9, SUPT20H
